Paper: PMC3196864
Gene lists read by software from the paper's tables and supplementary files (Rummagene). Names were converted to human gene symbols, whatever the organism studied; row order is not kept.

Column: MBI2011-137459.nxml--Protein
Caption: that a large number of stress granule constituents also play a role in splicing (**Table 2**)  Splicing-related proteins found in stress granulesCUG-BP1FMRPhnRNPA1hnRNPKhnRNPQHuRMBNL1MLN51Sam68SRSF1TDP-43TIA1TIARYB-1
Genes (9): CASC3, FMR1, KHDRBS1, MBNL1, SRSF1, TARDBP, TIA1, TIAL1, YBX1
